Source: Rummagene, which extracts columns of genes from supplementary tables. Genes are given as human symbols even where the study used another organism, and not in the table's order.

Genes (7): IGF2BP2, TCF7L2, SLC30A8, CAPN10, CDKAL1, HHEX, PPARG
Column: main.nxml--Gene
Caption: migration, food habits, smoking, alcohol and BMI were found interacting significantly with different genes (**Table 4**)  Significant Gene–Environment interactions along with main effectsTCF7L2IGF2BP2SLC30A8CDKAL1CDKN2A/BHHEXIRS-1CAPN10PPARG

Paper: PMC4443428
